Paper: PMC12685304
Source: Rummagene, which extracts columns of genes from supplementary tables. Genes are given as human symbols even where the study used another organism, and not in the table's order.

Column: elife-103817-fig4-data1.xlsx-Figure_4-Source_data_1-Unnamed_0; elife-103817-supp2.xlsx-0_HPI__DEGs-Unnamed_0
Genes (715): NUTM1, PPAN-P2RY11, NEURL4, DPM2, RFXAP, CXCL17, SP110, GARIN4, BLVRB, PIM1, IL7, SLC16A11, HAGHL, TAOK2, TTC34, ILF3, NBEAL1, ATF3, HDAC9, CA9, STX6, ZBTB7A, GPR52, SPATA25, IGFALS, ANK2, EFNA1, FBXL6, KLHL25, MXRA5, IFT57, SMOC1, ANGPTL1, TPM2, CYP39A1, SQLE, HSPG2, ENTPD2, SORL1, FAM124A, WDR48, ID3, NKD2, SMIM10L2B, SRD5A1, NAXD, HOXD4, HUNK, PDK4, ANKRD36C, HSBP1, CLDN4, ME1, ZBTB39, MCMDC2, GPR151, SBNO2, PRKAR1A, MVK, LSS, SQSTM1, SLC27A1, ASF1A, PLCH2, ZNF33A, MSMO1, KCNH5, LRRC57, CXCL8, MARCHF2, PTGS2, FBXL16, NSDHL, EGF, MAFA, LMO3, BMP6, RHOU, ZNF783, SNX1, IER2, TULP2, TRIM17, CLIC1, SIRT1, POC1B, LRP4, FREM2, ITGA5, SPTLC3, ATP11A, SLC39A6, TMEM272, TNIK, C20orf144, KCNAB2, PGAP6, OAS1, NTN1, NAV3, ZFP36, SCIN, NR4A1, PLCB3, NOL6, ACTC1, CCDC194, PIERCE2, BCAR1, PRR5L, TFAP4, GRB10, SLC39A1, DUSP5, PLK3, GDF15, IQCN, TAS2R46, PRSS56, BANP, EIF2B4, KIF27, STK11, MRPL21, SMYD3, NR4A2, TRMT61A, TSPO, CLP1, SDC3, PABPN1, BRIP1, NDRG4, DOCK2, MYCL, EID3, SLC35F5, NFIL3, MAP2, MED22, TSC2, PFDN4, PRKCG, URB1, TMEM245, TIGIT, UBE2V2, WSCD1, RECQL4, DEPTOR, GPC4, APOE, MIS18A, LRFN4, CYBRD1, LYRM7, LPAR3, SLC46A1, LINGO3, TDRKH, CLUH, INSIG1, AMER1, SPOCK1, AHR, MIB2, PLAC8, ACP5, RBM15, LTBP1, HSFX2, MRI1, TSPAN5, SAXO2, LRRTM2, CASKIN1, NPTX1, TMEM204, BHLHE40, SP2, LCN2, RRP12, CLN5, FZD9, RPL11, MAFK, TMC8, CEBPZOS, KANK4, MIDN, SELENOP, IL1B, MME, PATZ1, FABP3, ASPNAT, PKDCC, BEST1, LETM2, UNKL, PHLDB2, PSMG4, CNOT12, MYO5C, HDAC1, GATAD2A, CBARP, SLFN5, EDN2, MSTN, ZNRD2, BOLA2B, LPAR5, PAQR7, IGFN1, TUBA4B, TSACC, JUNB, IGFBP3, NAALADL1, PFKL, GPD1, EGR3, ACSS2, FBXO27, CD164, RPL3L, JUND, HMG20B, SOWAHC, C1orf116, FDPS, HMGCR, ACOT2, TMEM97, PPP1R15A, NFIX, POLR3H, TTC27, BARD1, MAP4K2, SLC7A11, FN1, INPP4B, SPATC1, THYN1, SDSL, HIC2, AR, CFAP157, SH3TC2, PSG4, IFI44, ZBTB7C, S1PR1, FGF2, DNASE1L2, RAD51B, HAS3, CDK18, ITIH2, DNAJB7, SFR1, ADGRD1, ETAA1, KRT34, NEUROG2, PSMC2, TRMT5, EXT1, IFI44L, B4GALT3, LMTK1, PLCXD2, SLC22A23, ST8SIA3, WEE1, PRXL2A, HRK, MLXIPL, DYNLT4, CCN4, PTPRM, BRF1, CCNG2, MIA, MED10, VMP1, TXNRD1, SCN4B, ZFPM2, RAPGEF6, LRIG1, MRPL53, FSTL3, PNPLA2, RPL7, ARHGAP29, PAPLN, CDH23, PSTPIP2, NOMO1, MACC1, SLC45A4, PLA2G6, TNFRSF10D, CCDC142, ZNF512B, PICK1, THSD4, ADAMTS15, RRBP1, NOMO3, HGH1, POMGNT2, HSD17B7, ARSG, ARG1, NARF, C19orf53, DCAF16, SLC30A6, ITGB1BP2, RIOK3, LYRM1, HES6, TENT5B, ABLIM2, LMO1, ACSL3, FAM171A1, PDE6C, GLIPR1L1, ZFTA, RETREG1, MTHFD2L, ANKS1B, AKT1, INO80B, GSTM2, SS18L1, SLC20A1, DNAH1, DNASE1, SCD5, BNIP3L, ZDHHC8, ARHGAP33, SAFB, CCT6A, GPR146, ROR2, AMIGO1, AP1M2, SLC43A2, CAVIN2, THAP3, DRC10, SAMD11, SLC75A1, GPCPD1, FAM185A, CCN2, NYNRIN, HSPA12B, CRYAB, ACTA2, RLIM, SOX10, SAT1, PPAN, E4F1, PLEKHG4B, TMEM101, HOXD3, APOC1, TSR1, GATA2, PLOD1, KLF9, LLGL2, USH1C, FOS, SPRY4, CACHD1, HAPSTR1, HSPB6, HSFX1, ELMO3, MED12L, HTR6, RAG2, PMPCB, SLA2, SLC44A2, MT1F, FDFT1, KLF2, ACAP1, WDR31, LRFN1, CCDC14, IGF1R, JRK, MED28, TEF, KNDC1, RPN2, ECHDC1, P2RY11, LOXL3, SMPDL3B, ZMIZ1, ALG11, LAMC3, CXCR6, MTO1, MTG2, ACTL10, LRRC46, SLC2A6, SRL, MRPL45, HMGCS1, CDK5R1, COL5A1, ZNF628, LRCH3, GRIK1, FNBP4, TMEFF2, SPSB3, JTB, JAM2, PEX11G, GPR3, ASPSCR1, AFG2A, CRACR2B, TIGD5, SWT1, BRCC3, FCGRT, PAICS, SCRT1, PALMD, EPGN, LSR, SYNGR2, MLYCD, ANAPC2, TSSC4, LMTK3, ZNF696, UBE2T, TBKBP1, KCNJ18, PURB, WBP1, DORIP1, CHCHD10, FASN, SFN, CHTF18, VWCE, OLFML2A, MLLT1, USP51, VPS51, FAM50B, CASP1, GSTM1, SLC29A4, PXMP4, ODAD1, NCOA7, NALCN, SLC2A5, SGPP2, ARFRP1, ZSCAN9, ARSB, SLC16A13, FER1L5, CISH, HMOX1, RASA2, P2RX3, KLB, VCL, RNF144B, PROM2, HVCN1, ZNF549, MYO7A, CARD16, PCDHB2, CORO1A, BCL2L2, TUFT1, RFX7, PIEZO1, DUSP4, CBR3, CXCL2, KLF6, GTF3C6, RASSF6, MAL2, CAMK2N1, PITPNM1, IL6, SFXN4, CRTC2, TMEM190, LRRC14, EGR2, SLC29A1, EDA2R, ALOX12, DUSP6, CATSPERE, MDGA1, TNNC1, MARVELD3, PLXNA1, MKI67, HEXD, CRLF1, CITED2, SEPTIN6, WDR26, TOE1, TSPAN11, EGLN2, NR4A3, TMEM40, TSSK3, SYP, ERP29, JUN, LRRCC1, CATSPERQ, CSF1R, NWD1, FSCN2, PTPRS, GALNT2, TRMT13, TTC9B, SSBP1, RAB13, NMB, ZNF620, UPF1, FBXO7, HIP1R, PAG1, MRPL39, GALNT4, MICOS13, SCML1, BCLAF3, NAT14, NUDT8, TPPP, ZNF619, NOTCH1, CHRND, MANBA, HSFX4, DENND4B, POLA1, FOSB, CRY2, GSTA4, FGFBP1, TRIB3, NLGN3, CLUL1, ADCY7, THY1, XKR4, SLC9A9, MXRA8, ACOT1, FOSL1, LRP1, ZNF169, ACVR2B, DHRS12, NECTIN4, SMARCC2, STXBP1, RCAN2, APLN, GDF7, CYP1A1, CAVIN3, PCYT2, TACR1, FKBP10, PFAS, ADRB2, GVQW3, KLF4, MMAB, ERG28, RAB4B, SRR, P4HA3, LTO1, EGR1, BMF, ARHGEF26, LRATD2, ARHGDIB, CAVIN4, TNNT1, MRPL28, MLPH, NMRK1, TNFRSF14, JHY, SPINK6, FIGNL2, RAPGEF3, GPS2, CAP2, SC5D, DSTN, TEAD4, CYP26C1, KIAA0825, CENPL, ADRA2A, SUSD2, PKP3, BROX, ZNF831, LEKR1, DDAH2, WASF1, MAGOH, NIPBL, RNF10, FNBP1, COPZ2, AMDHD1, SCARA5, FNIP1, ADM2, BCL10, OSGIN1, COL8A1, POC1B-GALNT4, FA2H, LRRC75A, ZBTB42, MVB12B, VASN, CARNS1, NACC2, FAM89B, CLK4, CATSPER1, RHBDD3, PTGS1, GCGR, KLHDC10, BCL2L2-PABPN1, CEBPA, HPGD, PIK3IP1, PCDH1, MT2A, ACAT2, CREG2, DIPK1B, MT1E, WNT10B, SMIM14, ADGRL1, UTP14C, MAST4, TRMT2B, CPNE5, LAMC2, ITGA11, AGRN, TNFAIP3, PROZ, PGF, ACSL1, ADGRE2, OMG, WIPI1, SERPINB12, GALNT13, TMEM63B, PITHD1, SNAP47, SUCLA2, TM7SF2, RAI1, NPY4R, TCEAL8, ECM2, SLC6A6, PPP1R3B, DNMT3L, CTNNAL1, SLC22A3, GPNMB, PADI1

Column: elife-103817-fig4-data1.xlsx-Figure_4-Source_data_1-Unnamed_7; elife-103817-supp2.xlsx-0_HPI__DEGs-symbol
Genes (716): THAP3, POC1B, ZNF831, INPP4B, ASPSCR1, ZFTA, TBKBP1, IFI44L, SMOC1, TRMT13, MED12L, PFDN4, MICOS13, PAICS, ODAD1, ASPNAT, MYCL, OSGIN1, DNASE1, KLHL25, KLB, HES6, SPOCK1, FBXL16, HDAC1, ZDHHC8, PAQR7, CPNE5, OMG, FZD9, CXCL17, IGFBP3, KIF27, MT1F, SLC22A3, SNX1, NACC2, CENPL, SLC22A23, HRK, TMEM101, NR4A2, SS18L1, HIC2, RBM15, FIGNL2, SRL, PLAC8, POLR3H, PTPRM, HUNK, SLC9A9, TIGIT, WSCD1, KLF4, RAB4B, GPCPD1, PURB, GPR52, PNPLA2, ATP11A, ARHGDIB, KIAA0825, EPGN, BCL2L2-PABPN1, ACTL10, JUN, FN1, SLC16A11, PLEKHG4B, JAM2, DRC10, TPM2, HOXD3, CITED2, EIF2B4, SLC2A6, XKR4, TRIM17, WDR31, GDF7, RPN2, TSPAN5, NAALADL1, CDK18, CCT6A, MRPL28, CCN4, SPATA25, HSD17B7, HSFX4, RFXAP, SDC3, KLF6, HVCN1, BCL10, TNFRSF10D, ARHGEF26, SIRT1, LRP1, ACP5, MLLT1, UBE2T, IGFN1, LETM2, RAPGEF3, NMRK1, FGFBP1, FBXL6, PGF, MIDN, EGR2, PMPCB, IQCN, SPRY4, GCGR, NFIX, NOMO1, EGR1, TSR1, PITHD1, ELMO3, FOSL1, FBXO27, SCML1, IER2, JTB, ACOT2, SMARCC2, CASKIN1, CBR3, LPAR5, FKBP10, CYP39A1, SLC43A2, ACSL1, ERG28, ANKRD36C, NUDT8, COL5A1, DOCK2, PGAP6, TEF, SFXN4, BCAR1, SLA2, ADM2, PROM2, PLK3, EDN2, ACAP1, LRRCC1, SELENOP, GLIPR1L1, ABLIM2, CEBPA, ACSS2, SLC7A11, HMGCS1, FAM50B, CCN2, MED10, DHRS12, DSTN, PIERCE2, SAXO2, PITPNM1, NFIL3, GVQW3, CLDN4, BRF1, PPP1R15A, MRPL45, NKD2, SC5D, SPATC1, PRSS56, SLC20A1, SAFB, JRK, PRKAR1A, TXNRD1, AMIGO1, UBE2V2, TNNT1, HMOX1, SOX10, RETREG1, CDK5R1, HSPG2, TRIB3, BARD1, PTGS2, GATAD2A, SLC6A6, MMP23B, RPL3L, ACVR2B, GALNT13, LMO1, ZNF549, ZSCAN9, ZNF33A, HSFX1, GALNT2, IL6, AKT1, ACSL3, KLHDC10, NDRG4, WIPI1, APOC1, SLC75A1, CDH23, NSDHL, CORO1A, TEAD4, RAI1, POLA1, MARVELD3, TNNC1, NLGN3, INO80B, CRYAB, SDSL, SWT1, SFN, SLC39A1, VPS51, CHRND, GARIN4, CATSPERQ, TNFRSF14, SYP, RNF144B, NYNRIN, NUTM1, TDRKH, SAT1, ADGRD1, HMGCR, SNAP47, FA2H, BOLA2, GTF3C6, MTO1, NTN1, NBEAL1, NARF, EFNA1, LRRC57, SLC35F5, ANKS1B, CREG2, SLC45A4, CRLF1, SGPP2, CLUL1, LRCH3, UNKL, LTO1, CYP26C1, MANBA, MXRA5, MARCHF2, DEPTOR, LMTK1, PLA2G6, MYO7A, FOS, CD164, FAM171A1, IL1B, PSTPIP2, SERPINB12, RAPGEF6, IGFALS, GPC4, HSPB6, DNMT3L, LSS, WBP1, MRPL53, SH3TC2, TPPP, TSC2, CRY2, PFAS, PEX11G, PALMD, KCNAB2, POMGNT2, CXCR6, CLP1, NWD1, INSIG1, WDR48, NECTIN4, PCYT2, COPZ2, CRACR2B, RPL7, PABPN1, SCD5, ZNF512B, MACC1, MYO5C, MIB2, MVK, TMEM245, EDA2R, HAPSTR1, RAD51B, CATSPERE, CAMK2N1, PTGS1, TCEAL8, DDAH2, BLVRB, ZFP36, NAXD, CLK4, ITGB1BP2, GPD1, PHLDB2, ZNF628, FNIP1, STX6, MRPL21, SP110, STXBP1, MAL2, TSSC4, PRR5L, FGF2, SQLE, HAS3, TFAP4, MLPH, FAM124A, IL7, LRATD2, STK11, CATSPER1, PIK3IP1, AP1M2, LRFN1, FER1L5, TSPO, ADAMTS15, TSACC, ADRB2, BMF, SCARA5, HGH1, VMP1, NPY4R, SCRT1, TTC9B, ARHGAP33, PLCH2, APLN, CCDC142, EGF, LRRC46, WDR26, DNAJB7, CHCHD10, HOXD4, LLGL2, CISH, RNF10, ZBTB42, FABP3, HIP1R, COL8A1, FASN, CLN5, RFX7, PRXL2A, HTR6, RPL11, IFI44, PSMC2, GPS2, TMEM40, GDF15, ZNRD2, DCAF16, ACTC1, SPTLC3, SUCLA2, FOSB, ZNF620, TACR1, PATZ1, FDFT1, PLXNA1, ANAPC2, SLC2A5, TAOK2, PDK4, TMEFF2, ARFRP1, LOXL3, MAGOH, CXCL2, DNASE1L2, PLCB3, GPR3, SPSB3, CLUH, MAFA, MVB12B, KCNH5, BROX, CHTF18, TMEM97, MSMO1, SMIM10L2B, HPGD, NEUROG2, TTC27, WEE1, NEURL4, RIOK3, FREM2, OLFML2A, THY1, ZNF169, RAB13, TSPAN11, RECQL4, NOL6, DORIP1, E4F1, EXT1, PTPRS, ARHGAP29, AFG2A, NR4A1, MAP4K2, UPF1, PADI1, ITIH2, LMO3, LINGO3, LEKR1, SOWAHC, S1PR1, UTP14C, ARG1, PSG4, ITGA11, LRRC14, MMAB, FCGRT, AMER1, CASP1, OAS1, BRIP1, LPAR3, TMC8, MTHFD2L, ME1, CCNG2, SLC29A4, TMEM190, MRI1, SSBP1, SMPDL3B, BNIP3L, PLOD1, URB1, ADGRE2, NPTX1, HSPA12B, SLC16A13, ADCY7, C1orf116, USP51, CARNS1, NMB, FSTL3, DPM2, FAM185A, HSFX2, BHLHE40, RHBDD3, DUSP6, GRB10, ZNF783, ITGA5, CYBRD1, SUSD2, MLYCD, GPR146, GATA2, TOE1, HMG20B, TRMT61A, SLC44A2, MT2A, CRTC2, ZMIZ1, GRIK1, KANK4, LRP4, THSD4, EGLN2, FBXO7, KLF9, SLC30A6, IFT57, P2RX3, CARD16, BCLAF3, HSBP1, ARSG, RRP12, MAST4, PRKCG, ROR2, ACOT1, TNFAIP3, NOMO3, C19orf53, TTC34, GALNT4, CLIC1, BANP, VCL, DENND4B, NOTCH1, NCOA7, CBARP, CCDC194, DUSP4, TNIK, APOE, ZBTB39, CTNNAL1, ILF3, USH1C, PKP3, WNT10B, ACAT2, RAG2, CCDC14, GSTA4, SLC39A6, SQSTM1, SYNGR2, MSTN, C20orf144, AMDHD1, MCMDC2, CAVIN2, HAGHL, POC1B-GALNT4, CSF1R, SRR, NIPBL, MKI67, MRPL39, B4GALT3, LRRTM2, ALG11, HEXD, MIA, JUNB, EID3, NR4A3, FSCN2, LMTK3, LYRM1, ST8SIA3, GPNMB, ACTA2, LCN2, HDAC9, TRMT2B, PPP1R3B, SAMD11, TULP2, TMEM63B, ARSB, ZBTB7C, PPAN-P2RY11, SCIN, PIM1, SMYD3, ALOX12, FNBP1, NALCN, CACHD1, TENT5B, GSTM1, ZNF696, ECM2, ASF1A, LSR, PIEZO1, MT1E, PCDH1, GPR151, LAMC2, PROZ, LYRM7, PAG1, P4HA3, PXMP4, KCNJ18, AHR, SLC46A1, LRFN4, VASN, LTBP1, MAP2, BEST1, PPAN, SBNO2, MME, PLCXD2, NAV3, FAM89B, TIGD5, KNDC1, MDGA1, RLIM, THYN1, P2RY11, CAP2, ZNF619, WASF1, ETAA1, CAVIN4, NAT14, EGR3, MIS18A, MTG2, TAS2R46, SPINK6, AGRN, PSMG4, ECHDC1, GSTM2, ERP29, VWCE, TM7SF2, RCAN2, TUBA4B, PICK1, ANGPTL1, JUND, DIPK1B, SORL1, PDE6C, FNBP4, TMEM272, MXRA8, MED28, LRIG1, PCDHB2, RASA2, PFKL, ENTPD2, SP2, AR, ADRA2A, KLF2, BRCC3, CXCL8, DUSP5, CAVIN3, SMIM14, SLFN5, ATF3, ADGRL1, LAMC3, ID3, SLC29A1, PAPLN, SRD5A1, SLC27A1, RASSF6, TUFT1, SFR1, BCL2L2, RRBP1, CEBPZOS, TSSK3, IGF1R, JHY, ZBTB7A, KRT34, SEPTIN6, TRMT5, CNOT12, CFAP157, TMEM204, BMP6, ZFPM2, CA9, DYNLT4, DNAH1, RHOU, MAFK, CYP1A1, MLXIPL, SCN4B, ANK2, FDPS, LRRC75A, PKDCC, MED22

Column: elife-103817-fig4-data2.xlsx-Figure_4-Source_data_2-Unnamed_0; elife-103817-supp2.xlsx-48_HPI_DEGs-Unnamed_0
Genes (633): PDK3, GMPR, PRL, PDE3B, PVALEF, HHIPL2, KPNA7, TNFAIP6, RBM43, IFI27, DOK2, MALT1, RGS14, PI16, CACNA1I, CDC20B, PRRT2, ATP5MC3, BTC, ARRB1, BEST1, CLPX, APOBEC3G, ORAI2, SAA1, CREG2, MCMDC2, TMEM255B, SOX5, CASZ1, PTGS2, GAL3ST1, MMP1, AIF1, OAS2, PIN1, SV2B, MOB3A, KRT34, LYPD2, DDX60L, SPATA31D1, CXCL11, FAIM2, NPBWR1, RNF8, CSAG2, CFAP97D1, ARIH1, CAPSL, PLCG2, TNIP3, ECEL1, IL24, C1orf105, NFIA, UGT1A7, ATOH1, KCNT1, PFKM, MVP, NCKAP5, JAG2, FAM167A, RND3, FSD2, GIMAP2, TDRD7, FOS, IFNL3, POF1B, TMEM35A, ARRDC5, TMEM171, CXCL10, KLHL30, IL1B, IFNL2, PTCRA, APOL2, RHCG, TBX10, KLK15, AJAP1, LRRC73, LRRC38, ERVV-2, FOXR1, C9orf152, CYP24A1, ZFR2, MMP13, ATF3, TNNI3, FRMD4B, SP110, PDCD1LG2, LRRK2, GBP1, MBOAT4, SAMD9L, COL11A1, PROCR, DBH, RBM24, KLHL11, SEMA3D, E4F1, SLC2A12, TMEM121B, SUCNR1, SORBS1, IGFBP5, GABRP, HPGDS, TMEM156, IFIT2, MYMK, DLX5, BOLA2, AQP2, ASTN1, SALL2, RMDN2, PROC, KRT9, GGT6, KCNJ4, KLHDC7B, RXFP3, COL6A6, IL12RB1, ART1, ATP2B2, ETV7, RNF152, TSPO2, ETFB, OASL, SIDT1, BTN2A1, MAZ, SERPINB7, SELE, GAPDHS, TMEM186, HES3, SLC23A3, ISG15, KIF5C, SPTA1, AMY1C, SF3A2, CCL2, ADGRE1, CPLX2, NAALADL1, C3orf80, IFIT1, CD248, SLURP1, GNG13, MS4A15, ACP2, MUC2, PCK1, MAB21L3, TNFRSF17, HAO2, SEPTIN5, SPDEF, NUFIP1, CPN2, SLC9A2, GCNT4, APOL6, ADGRF4, GRIA1, IFNW1, STX11, VSTM2A, PDZD2, GPR151, C1RL, NR4A1, BGN, BCAN, PLAAT4, BHLHA9, CA2, FOLR2, TYMP, IL19, UGT1A5, AOC1, RAB11B, VHLL, IFNL1, NHEJ1, MRAP2, IFIT5, MDK, P2RY8, CEACAM1, PRR15, STEAP1B, PSG5, TRIM38, FCER2, NDUFB6, CCDC51, ZNF334, FNDC1, NMI, SCG3, RFTN2, TSGA10IP, MATK, COL1A2, SLC7A10, AVPR2, CLDN14, HIGD2B, NOS2, SHFL, STAB1, ARL14, MRGPRD, SEL1L2, PLXNA4, OR1J1, YIPF3, CYP3A7, MX2, SYAP1, ANO8, RUFY4, NR5A1, LGALS9B, PLEKHM2, SLC22A2, RNF4, GHSR, WFIKKN1, CCL20, ZBP1, ACSM5, GZMM, RIGI, TMEM125, CFAP99, ATP9A, POLD4, UGT1A4, CYP2C18, PGC, CCDC166, APOL1, HERC5, GDPD4, NID1, CALHM5, CYP3A7-CYP3A51P, RELB, RNLS, HAPLN3, GDF5, ADAM19, CCL28, OR52K2, TMEM95, SMTNL1, HRC, IMMT, LMO2, PLAAT2, PRR23C, OAS1, PROX2, IL20RA, NRCAM, SLC25A47, LCP2, EVX2, GABARAPL1, ZMYND15, DNASE1L2, LURAP1, EIF4E1B, TRANK1, LIPN, TNFSF10, LRRC2, KLHL38, DKKL1, IL1A, HSPB3, OTOF, CLIC6, JUN, RSAD2, ZDHHC12, TENM1, ECD, INHBB, SAMD9, RAB8A, EDN1, ADORA3, IDO1, PSG4, CBY3, IL1RN, NETO1, RASGRP3, SLC28A3, COL14A1, PARP9, TRIM21, CNBD1, ADGRF1, TGM1, TRPA1, PTPRH, SKOR1, GDF3, ITGA2, SPHKAP, FOSB, DDO, PALMD, PSMB5, SF3A3, LIPK, ZNF114, SERTM2, KRT23, CALY, CCL5, GBP4, PHACTR3, CFTR, FFAR2, CA4, EVA1B, STX8, C1R, TEX13A, ADRB3, MAP2, TMEM229B, IFIT3, HLA-E, LTF, MDFI, IL16, UGT2B7, TACC3, SLC26A9, GBP3, IL7R, DPT, SAA2, H4C7, MYEOV, MYO3B, CHCT1, KRT14, RNF17, RAB25, SHISAL2A, CYP2J2, H4C6, SMCO1, CPA2, HRK, CSF3R, CCDC68, SP7, AFP, TBPL2, ZC3H12B, FRMD8, ZFYVE9, CTNND2, COL23A1, FRMD7, UBA7, SYNPO2L, PSMA2, CERS3, PFAS, ZNF541, HKDC1, TRPC7, PSG9, RTP3, AMH, SEC16B, BTN3A1, AGBL1, DACT2, ZNF714, LIPF, RTP4, RAD51AP2, RBP7, NCF2, GRSF1, PCDH18, CNOT6L, BATF2, MUC7, UGT1A3, ERP29, ZNF525, WNT3A, OVOL2, ANKRD1, MYCT1, RPH3A, STAT2, IRAG1, MYMX, TMIGD3, HLA-F, BATF, ACO1, SSBP1, OR52P1, KLK10, SEMA3A, LCE5A, HYLS1, ARL14EPL, XAF1, IFNB1, ACTN2, C7orf25, CNIH4, FBN1, RNF151, HELZ2, CXCL8, SYT13, TLR10, SFTPC, ELAVL2, RXRG, OLR1, ZNF845, KRT40, SVEP1, POU1F1, AQP10, PLAAT5, HORMAD1, GCK, LRRC32, SLC6A12, TMEM215, KLF1, EGR1, SCTR, TNFAIP3, FER1L5, SYNPO2, TCIM, HPSE2, GPR150, RGS11, OR4F16, SCO2, UROC1, MARCHF4, FABP3, GBP5, UGT1A6, SNX5, OR56B1, IL3RA, APOBEC3H, RETREG1, DPEP2NB, TNNI1, ONECUT1, DIO3, ANXA10, TDO2, CHP2, BAMBI, FOXA3, MYO7A, ADIRF, TRPV3, CCDC187, TRIM22, KCNH7, FFAR1, COL9A2, SP8, TAS2R7, USP18, HPD, GFPT2, NOX3, NR5A2, CRLF2, ZAP70, PRDX1, EBF3, DMRTC2, IL17REL, MYH7, TLR3, IDI1, C21orf91, ANTXRL, MAFA, TSLIG3A, RAC3, FAM193A, TNFRSF8, KRT16, ISG20, CCM2L, CLCF1, NANOS2, SMIM24, RTRAF, DDX60, SACK1C, FABP6, PAGR1, ACSS3, PPP2R1A, NAV3, GCLC, FCMR, ZNF765, TULP1, CALCA, DAPP1, OR4F29, CSKMT, MUC5AC, RAB40C, SCN3A, TAP1, MSMB, RAG2, SFTPA2, TEAD3, NT5C3A, INHBA, FBXO39, ELOVL7, IL20, FAM25A, FOXI3, ADGRG4, SDR42E2, GLYATL1B, TREM1, CLDND2, APOL3, CD68, CAMK2A, IL6, POU3F1, STEAP2, TMPRSS2, BTN3A2, C19orf67, CSAG3, DDX17, SERPINB2, TRPC3, HSH2D, NUDT14, XDH, CCRL2, PIERCE2, FGF9, MUC13, C19orf85, LYPD6B, CIMAP1B, PIM2, FBXO32, VWA5B2, RSPO3, SPOCD1, KRT17, SPATA22, KLHL4, PPP1R27, AARD, PTPRR, HYAL4, PTPN22, ZNF141, IGFL1, CACNG6, PHKA1, RGS4, BRS3, IFI35, IL22RA1, CMPK2, LIPJ, KCNIP1, NPIPB12, SNX31, DAW1, ABAT, CR1L, PCDH19, NOX4, DUSP5, TOPORS, NDST3, GDF10, GDNF, SERPING1, BIRC3, IL40, UGT3A2, IL34, CNTN1, SLC6A13, SMIM31, BTN3A3

Column: elife-103817-fig4-data2.xlsx-Figure_4-Source_data_2-Unnamed_7; elife-103817-supp2.xlsx-48_HPI_DEGs-symbol
Genes (637): RAD51AP2, CPA2, VSTM2A, IL16, MRAP2, PLCG2, RGS14, NR5A1, ELOVL7, ZNF845, AIF1, DAPP1, UGT2B7, TEX13A, SLC6A13, IFNL3, COL23A1, TSPO2, MAP2, FFAR2, KIF5C, NETO1, GFPT2, SLC23A3, LURAP1, MDFI, ACO1, FAM25A, CNBD1, CAPSL, GDF3, PRDX1, PLAAT4, TMEM95, MAZ, SMTNL1, SLC26A9, IL1A, SCN3A, IFNW1, ZBP1, BHLHA9, INHBA, MAFA, ARRB1, OAS1, RSPO3, SKOR1, IRAG1, TMEM186, IDO1, XAF1, TENM1, BEST1, NMI, DLX5, TNFRSF17, IL19, KCNT1, TMEM125, FAM193A, TSLIG3A, MARCHF4, IL3RA, USP18, CMPK2, RAB11B, ZAP70, RGS11, AMY1C, ZNF714, HAPLN3, COL14A1, BTN3A3, DMRTC2, LMO2, KLHL30, CAMK2A, DDO, SP7, DPEP2NB, MAB21L3, GCNT4, RUFY4, UGT1A4, SAMD9, PLGLB2, FOXA3, MBOAT4, ADGRG4, TAS2R7, UGT3A2, FBN1, NPBWR1, TACC3, AGBL1, KRT17, MYH7, SYAP1, CACNG6, FOXI3, MATK, ERVV-2, TGM1, PVALEF, IL17REL, POLD4, ISG20, MVP, OR56B1, SELE, GABRP, CNIH4, RXFP3, CCRL2, KLHDC7B, NID1, EVX2, FAIM2, C7orf25, ATP9A, RBM24, CSAG2, CA4, ZMYND15, FSD2, BATF2, ETV7, ASTN1, FBXO32, AMH, NT5C3A, AQP2, PDZD2, OAS2, CCDC187, SFTPC, SLURP1, TYMP, PAGR1, AQP10, GDF10, C1RL, UGT1A5, P2RY8, CERS3, RTP3, PDE3B, SERPINB7, C1orf105, SPTA1, ZFYVE9, LRRC38, ABAT, RAB25, RHCG, RSAD2, SV2B, PIM2, NCF2, STX11, AOC1, CPLX2, SEPTIN5, TLR3, FOSB, RNF4, PSG4, UGT1A3, GHSR, DBH, TDRD7, LIPN, CCM2L, ADGRF1, LRRC32, TRIM22, SPOCD1, IL34, LIPK, LCP2, PIERCE2, TRPC3, KCNIP1, SLC7A10, SF3A3, DACT2, OASL, UBA7, CR1L, CYP3A7, SPATA31D1, ATOH1, GBP4, CCDC166, PFAS, CLCF1, PTGS2, NRCAM, MS4A15, RAG2, IL1RN, RPH3A, MALT1, PSMB5, IL40, SLC25A47, APOBEC3H, KRT40, POU1F1, TNFRSF8, APOL2, CSAG3, UGT1A7, PROX2, FOXR1, LCE5A, UROC1, SCO2, PSG9, TSGA10IP, CCL20, BOLA2, MUC7, LIPJ, POU3F1, SPATA22, MX2, ANTXRL, BATF, NOX4, CSKMT, CLDN14, APOL6, TRPV3, GABARAPL1, AARD, CLDND2, ZNF525, ZNF114, ERP29, IFIT3, DDX60L, HORMAD1, RNF17, IL20, PTPRR, MSMB, ATF3, PROCR, IL20RA, CFTR, PRRT2, OR52P1, DUSP5, C19orf67, SERPINB2, HPD, CFAP97D1, ZDHHC12, TMEM215, GDNF, C3orf80, NAALADL1, H4C6, ADRB3, ITGA2, IL12RB1, GCLC, XDH, FFAR1, DOK2, LGALS9B, NUFIP1, SLC6A12, JAG2, PROC, TNNI1, HHIPL2, RAB40C, CCL2, C9orf152, NDST3, RAC3, IFIT2, AFP, ZNF141, C21orf91, KRT23, KRT14, COL1A2, CXCL8, CXCL10, PHKA1, CTNND2, FGF9, TBPL2, BIRC3, NR4A1, FCER2, TRANK1, CYP24A1, SP8, CLPX, PIN1, RIGI, DDX60, DNASE1L2, FCMR, ACP2, VHLL, CXCL11, SSBP1, ATP2B2, FBXO39, PFKM, TMPRSS2, ARL14EPL, CNOT6L, KCNJ4, ANXA10, PRL, LIPF, TMEM255B, SALL2, PI16, NUDT14, POF1B, TNIP3, SLC9A2, KLHL4, CD248, CD68, RTRAF, CFAP99, HIGD2B, TRPC7, CNTN1, LRRC73, SORBS1, RNF8, ZFR2, IMMT, ADAM19, PHACTR3, RBP7, SP110, STAT2, TMEM121B, SLC2A12, SLC22A2, STEAP2, STEAP1B, LTF, GGT6, GBP5, SPDEF, PCDH18, BOLA2-SMG1P6, GDPD4, PTPN22, MUC2, SAMD9L, SCG3, IFIT5, LRRK2, SLC28A3, PTPRH, SERTM2, RETREG1, DKKL1, HKDC1, WFIKKN1, KPNA7, OLR1, ADIRF, C19orf85, MRGPRD, CYP3A7-CYP3A51P, CYP2J2, MMP1, GRIA1, NAV3, PLAAT2, UGT1A6, IFI35, MYMK, TMIGD3, STX8, TRIM21, PSMA2, ACTN2, IFNL2, TNFAIP3, NFIA, KRT16, TNNI3, KLHL38, PLEKHM2, ZC3H12B, TNFAIP6, GRSF1, ZNF541, FAM167A, LYPD6B, IL24, PRR23C, PRR15, SERPING1, ADORA3, CPN2, GBP3, EIF4E1B, SOX5, TULP1, ECD, MOB3A, APOL3, HLA-E, E4F1, MUC5AC, KLK15, ETFB, KCNH7, PSG5, TCIM, CASP12, TLR10, CALY, VWA5B2, FRMD7, RND3, APOBEC3G, MYO3B, GNG13, TRIM38, ISG15, SEL1L2, IFNB1, CBY3, CRLF2, SPHKAP, MYEOV, BRS3, NHEJ1, SYT13, IGFL1, GBP1, GCK, SCTR, HSH2D, OR52K2, CCDC51, HYAL4, LOC101929773, CCL28, BTC, GPR150, EBF3, COL6A6, CALHM5, PLAAT5, CASZ1, CSF3R, FOLR2, PLXNA4, BCAN, HSPB3, TOPORS, RELB, KRT9, IL7R, ARIH1, SEC16B, YIPF3, APOL1, TRPA1, FRMD8, ECEL1, FER1L5, SMIM24, FABP3, TMEM171, IL6, IL22RA1, ZNF334, HES3, SACK1C, SHISAL2A, C1R, KLHL11, WNT3A, HLA-F, PCK1, KRT34, IFI27, CEACAM1, ONECUT1, NCKAP5, INHBB, MYO7A, GMPR, OVOL2, MCMDC2, TEAD3, ADGRE1, RAB8A, HAO2, HERC5, PCDH19, PTCRA, SAA1, CA2, CIMAP1B, TBX10, KLF1, RGS4, SIDT1, GLYATL1B, SNX31, DIO3, GIMAP2, SHFL, ORAI2, ELAVL2, CACNA1I, LRRC2, HELZ2, PDCD1LG2, FRMD4B, RNF151, IGFBP5, CHP2, ANKRD1, NANOS2, ACSM5, SEMA3A, BTN2A1, GAPDHS, SYNPO2L, EGR1, ADGRF4, TMEM229B, TNFSF10, MDK, SMIM31, RNF152, RXRG, DAW1, GPR151, PGC, EVA1B, SEMA3D, SVEP1, CYP2C18, STAB1, ARL14, CALCA, OR4F29, NPIPB12, BTN3A1, AJAP1, PDK3, MYCT1, NR5A2, SNX5, FNDC1, PARP9, AVPR2, RFTN2, OR1J1, NDUFB6, NOX3, TDO2, KLK10, NOS2, CHCT1, SMCO1, CLIC6, ATP5MC3, IFNL1, CDC20B, BGN, BAMBI, RMDN2, ARRDC5, TAP1, LYPD2, TMEM35A, JUN, COL11A1, COL9A2, DPT, ACSS3, IDI1, CREG2, HRC, PPP2R1A, RBM43, PPP1R27, SFTPA2, GZMM, MUC13, MMP13, SAA2, CCL5, GDF5, OTOF, RTP4, EDN1, ZNF765, SF3A2, RASGRP3, RNLS, GAL3ST1, SUCNR1, HYLS1, PALMD, OR4F16, DDX17, FOS, HPGDS, FABP6, IFIT1, TMEM156, BTN3A2, TREM1, HRK, IL1B, SDR42E2, SYNPO2, HPSE2, H4C7, ANO8, CCDC68, MYMX, ART1
